Paper: PMC13590410
Source: Rummagene, which extracts columns of genes from supplementary tables. Genes are given as human symbols even where the study used another organism, and not in the table's order.

Column: v1.xml-Table_2-Gene
Genes (19): ACP1 LSM2 PBX2 ASXL3 GPSM3 TRIM26 TRIM31 MSH5 SFTA2 ALKAL2 H2AC16 DDN IMMP2L SUFU CLIC1 MUCL3 PSORS1C2 ACTR1A RBL1

Column: 41562_2026_2486_MOESM3_ESM.xlsx-2_FUMA_-_prioritised_genes-Unnamed_1
Genes (319): CFB FNDC4 BRD2 HSPA1A IMPG1 HLA-B PRDM13 EGFL8 MCCD1 NRBP1 DSN1 TNXB LCA5 FBXL4 HLA-DMB LALBA TRIM15 CACNA1E SAPCD1 WNT10B KMT2D EPB41L1 CHRM5 MROH8 NELFE GTF3C2 C4B WNT1 ANP32D DXO SENP1 VARS1 CCHCR1 RPS29 PRR3 HLA-DQA1 MANBAL KCNH3 LTA C6orf15 LSM2 CCDC121 ARF3 AIF1 EIF2B4 EMC7 TAP2 LY6G6F LY6G6D PRRC2A SPMIP11 FAM186B MUC22 PBX2 TAPBP RBKS SRC RACGAP1 FKBPL NCR3 BPI HLA-DRA ATAT1 DDN QSOX1 TRIM40 MOG TNF USP45 DLGAP4 HSD17B8 DDR1 LTB KIAA1614 GNL1 NCKAP5L MTCL2 GABBR1 ATF6B PLB1 IER5 OR5V1 MUCL3 ABCF1 DHH HLA-A HLA-DMA SLC44A4 XPR1 PHF20 PSORS1C1 FAXC MDGA2 RPP21 B3GALT4 C6orf136 SAMHD1 COQ3 DDAH2 STX6 CNBD2 ZNF512 HLA-E ACTC1 OR14J1 PNISR TOGARAM2 APOM IFT172 MPV17 GJD2 LY6G6F-LY6G6D MUC21 GPR63 PRRT1 HLA-G POU5F1 HLA-DPA1 HLA-DQB2 DDX23 AQR FMN1 MYL9 RXRB CLIC1 TUBA1C LHX4 CCDC184 COL11A2 WHR1 HSPA1B CLIP4 TRMT61B FMNL3 MR1 CACNB3 TCF19 TGM2 TGIF2-RAB5IF MEI4 YPEL5 NEU1 MDC1 KIAA1755 RND1 HLA-DQA2 MRPL33 RPS18 AGPAT1 IRAK1BP1 MRPS18B PPP1R18 HLA-C ELOVL4 OR2H1 MICA RYR3 CYP21A2 MCRS1 SKIC2 PPP1R10 ZNF641 TGIF2 PRPH HSPA1L SLC39A7 HLA-DOB OR10C1 PSORS1C2 VARS2 GCKR SLA2 TRIM39-RPP21 AQP5 HMGN3 LST1 RAB5IF HLA-DPB1 EHMT2 GOLGA8B HTR1B PRPF40B KANSL2 CEP350 FLOT1 BCDIN3D BAG6 VWA7 NOP10 SMARCD1 SPDYA PPT2 H1-7 VSTM2L LY6G5B BTNL2 ZNF648 POU3F2 LPCAT4 ASB8 GREM1 TRIM10 CUTA RNF5 FAIM2 TRIM39 NRM GOLGA8A RPL10L SPATA31H1 ZFP57 OR2H2 PPP1CB ASIC1 SCAND1 COL2A1 ABHD16A GPSM3 RPRD1B CDSN SLC12A6 TMBIM6 IER3 SH3BGRL2 CSNK2B TRIM31 WDR43 DDX39B NNAT GTF2H4 TUBA1B EMC4 ADCY6 VPS52 C6orf47 MCHR2 PGBD4 SIM1 ATP6V1G2 RBL1 BLCAP ZBTB22 DHX16 MSH5 ZBTB12 RHEBL1 OR10AD1 TUBA1A SPATS2 DRC2 UBD GPN1 CTNNBL1 PRKAG1 CCNT1 GHRH TUBB LY6G5C SLC4A1AP SUPT7L PPM1G C2 LYLDT1 SCG5 POLR1H MPIG6B CCNC ALK RPN2 PFKM NUTM1 HLA-F LMBR1L C4A HLA-DQB1 OR11A1 AQP6 TSBP1 RING1 TAP1 NFKBIL1 KATNBL1 TROAP SNX17 HLA-DRB5 PPP1R11 RNF39 LRR1 MICB PSMB8 TLDC2 TTI1 KRTCAP3 GPANK1 C1QL4 ZNF513 FOSL2 FHL5 NDRG3 PSMB9 MIS18BP1 HLA-DRB1 TRIM26 NOTCH4 SYNGAP1 PCARE MAS1L PHIP AAR2 OR12D3 OR2J2 AVEN LY6G6C BABAM2 AQP2 AGER SFTA2 FKBP11 DNAJC22

Column: 41562_2026_2486_MOESM3_ESM.xlsx-2_FUMA_-_prioritised_genes-Unnamed_2
Genes (321): CCHCR1 PPP1R11 COL2A1 TUBA1A ZNF513 RND1 TLDC2 COQ3 TAPBP OR10C1 UBD MUC22 NRBP1 LYLDT1 C4B CYP21A2 MYL9 H1-7 DDX23 MCCD1 GJD2 POU5F1 EGFL8 TOGARAM2 SYNGAP1 HLA-DMA LY6G6D TRIM39-RPP21 ALK MSH5 HLA-DOB ZNF512 FOSL2 PPP1R10 PCARE PPM1G PSORS1C1 OR2H2 DXO TROAP MDGA2 RACGAP1 WNT1 ABHD16A CLIP4 PPP1CB TCF19 AQP2 TNF HLA-DPB1 SRC CACNA1E ATF6B EIF2B4 KATNBL1 MICB DDX39B C6orf47 BPI NRM VARS2 TGIF2-RAB5IF ACTC1 HMGN3 PRRT1 CDSN AQP5 SLA2 ZNF641 EHMT2 FAM186B GOLGA8B TRIM26 KCNH3 RING1 RYR3 FLOT1 SLC12A6 NUTM1 WNT10B STX6 EMC4 MCHR2 POU3F2 APOM RNF39 ZFP57 DNAJC22 FHL5 HTR1B DHH FAIM2 LSM2 SLC44A4 OR2J2 C2 RPS29 XPR1 GREM1 GCKR GTF2H4 SUPT7L SLC39A7 SNX17 TNXB HLA-B CCDC121 FMN1 LMBR1L MUCL3 OR8S1 FMNL3 TRIM10 RHEBL1 HLA-E PBX2 LALBA GNL1 SENP1 ZBTB22 AGER OR14J1 HLA-DRB1 DDR1 FKBP11 AQR LTA IER3 RBKS PRPF40B RPL10L LY6G5C KRTCAP3 KIAA1614 MR1 HLA-F VPS52 SAPCD1 PRKAG1 CCNT1 SFTA2 ASB8 RPN2 PSMB9 HLA-DPA1 RAB5IF RXRB OR11A1 DHX16 MROH8 KIAA1755 HLA-DQA1 GPSM3 VARS1 HLA-DQB2 MPIG6B PSORS1C2 USP45 AQP6 LRR1 RBL1 MRPS18B C6orf136 PGBD4 ATAT1 LTB MUC21 GOLGA8A SPMIP11 IMPG1 TRMT61B TRIM39 PRDM13 IFT172 PPT2 BRD2 PRRC2A ACBD6 DSN1 FNDC4 LY6G5B HLA-C ZBTB12 RNF5 CACNB3 GHRH NOTCH4 PHF20 ADCY6 NELFE DRC2 BCDIN3D ASIC1 HLA-A CTNNBL1 YPEL5 HLA-DMB ARF3 HSPA1B TRIM31 AVEN LPCAT4 IRAK1BP1 NEU1 HSPA1A GTF3C2 SPATS2 SPDYA C4A PFKM ABCF1 DDN ATP6V1G2 SCAND1 TAP2 DDAH2 PRR3 SH3BGRL2 TRIM15 PHIP TSBP1 CNBD2 MDC1 NCR3 ZNF648 WHR1 MRPL33 NFKBIL1 HLA-DQB1 CUTA GPR63 COL11A2 B3GALT4 AAR2 MANBAL TGIF2 NCKAP5L LY6G6C FBXL4 ANP32D AIF1 HLA-DRA QSOX1 TUBA1B MIS18BP1 RPP21 CLIC1 VWA7 HLA-G C6orf15 CHRM5 IER5 BLCAP ELOVL4 BAG6 LST1 KMT2D MTCL2 PNISR LY6G6F NOP10 HLA-DRB5 OR10AD1 OR5V1 PPP1R18 CCNC MEI4 TUBB C1QL4 EPB41L1 TUBA1C SMARCD1 WDR43 CSNK2B OR2H1 PRPH DLGAP4 OR12D3 CEP350 BTNL2 GPN1 OR12D2 SIM1 FAXC RPRD1B MPV17 RPS18 SLC4A1AP HLA-DQA2 MAS1L TTI1 TMBIM6 TGM2 GPANK1 TAP1 AGPAT1 PSMB8 SCG5 MICA KANSL2 MCRS1 CFB LCA5 NNAT FKBPL EMC7 VSTM2L PLB1 TRIM40 BABAM2 CCDC184 NDRG3 SPATA31H1 POLR1H HSPA1L SKIC2 SAMHD1 LHX4 HSD17B8 MOG GABBR1

Column: 41562_2026_2486_MOESM3_ESM.xlsx-2_FUMA_-_prioritised_genes-Unnamed_9
Genes (322): ELOVL4 CACNA1E PRRT1 AAR2 PSORS1C2 SPDYA RBKS FKBP11 CFB HSPA1A LTA HLA-DOB C1QL4 HLA-DMB VARS1 XPR1 FMN1 FMNL3 OR11A1 NRM LY6G6F TUBA1C BPI BABAM2 SLC12A6 FBXL4 BAG6 DSN1 TNF RNF5 SLC39A7 FAIM2 ARF3 MTCL2 MRPL33 TNXB NEU1 NFKBIL1 TTI1 OR2J2 TRIM39 ATAT1 LY6G5C AQR SKIC2 ASB8 C4B ZNF641 SFTA2 OR12D3 TOGARAM2 PRPF40B FHL5 COL11A2 PPP1CB SENP1 NRBP1 LY6G6D ANP32D IER3 PSORS1C1 ZNF648 ZBTB12 PGBD4 NELFE NNAT GNL1 MUC22 COL2A1 DDAH2 GOLGA8B PBX2 ZFP57 TRIM15 TUBA1B H1-7 TMBIM6 VPS52 MIS18BP1 CEP350 CCDC121 GPSM3 WNT10B MYL9 IFT172 RAB5IF LTB CHRM5 NDRG3 PRPH EPB41L1 NCR3 C6orf47 PRRC2A RPS29 MUCL3 GREM1 ASIC1 FOSL2 SYNGAP1 GTF3C2 SNX17 MSH5 PPM1G SRC TGIF2-RAB5IF TLDC2 LSM2 C6orf15 KMT2D YPEL5 HLA-G HLA-DQB2 TRIM31 NOP10 CDSN MRPS18B LPCAT4 TAP2 EIF2B4 HLA-DMA MCCD1 DRC2 SLA2 ALK CUTA CCNT1 QSOX1 ABHD16A MROH8 SLC4A1AP GOLGA8A HLA-DPA1 AQP6 OR12D2 C2 KANSL2 MUC21 KATNBL1 TRIM40 TAP1 C4A SCAND1 OR10C1 LHX4 DLGAP4 OR14J1 HSPA1B SAMHD1 HLA-DRA FAM186B PPP1R18 PSMB9 RPS18 KIAA1755 LCA5 HMGN3 PCARE RPN2 TRIM26 ZBTB22 IMPG1 TROAP CCHCR1 GCKR TGM2 PNISR SPATS2 ADCY6 EMC4 ACTC1 RPL10L AVEN PHF20 DDN ATP6V1G2 TRMT61B PLB1 TSBP1 PRKAG1 AGPAT1 ACBD6 POLR1H MICB HLA-A SH3BGRL2 RPP21 MR1 PFKM NUTM1 HLA-B BCDIN3D DDX23 CYP21A2 LMBR1L STX6 HLA-DQA2 SAPCD1 RND1 FLOT1 OR5V1 IER5 EHMT2 PPP1R11 GTF2H4 HLA-E SIM1 BLCAP FNDC4 IRAK1BP1 RNF39 SCG5 CSNK2B TAPBP AIF1 SUPT7L MEI4 ZNF512 SMARCD1 POU5F1 PHIP NCKAP5L DDX39B DDR1 PSMB8 RYR3 POU3F2 SLC44A4 VWA7 RACGAP1 AQP5 DHH CLIP4 HSPA1L ZNF513 ABCF1 PRDM13 OR10AD1 UBD GABBR1 FNDC3A PRR3 LRR1 KIAA1614 HTR1B HLA-DRB5 PPT2 TRIM39-RPP21 HSD17B8 AGER AQP2 GPN1 COQ3 GPANK1 CCNC MAS1L TCF19 CLIC1 FAXC DNAJC22 LST1 LY6G6C FKBPL HLA-DPB1 HLA-DQB1 LYLDT1 NOTCH4 MOG EMC7 GPR63 TUBA1A KCNH3 WHR1 GJD2 KRTCAP3 HLA-F MDC1 BRD2 DHX16 MICA HLA-C SPMIP11 GHRH LALBA VSTM2L ATF6B TRIM10 MCHR2 WDR43 CTNNBL1 OR8S1 MCRS1 MDGA2 TUBB HLA-DRB1 OR2H1 DXO RXRB BTNL2 PPP1R10 MANBAL RING1 EGFL8 B3GALT4 OR2H2 APOM HLA-DQA1 TGIF2 CCDC184 WNT1 RBL1 VARS2 RHEBL1 MPV17 MPIG6B C6orf136 RPRD1B CNBD2 CACNB3 LY6G5B SPATA31H1 USP45

Column: 41562_2026_2486_MOESM3_ESM.xlsx-4_MAGMA_-_Traits_assoc_w_sign-Unnamed_1
Genes (8): ASXL3 DDN SUFU IMMP2L ACP1 GPSM3 RBL1 TRIM26
